Paper: PMC10842535
Gene lists read by software from the paper's tables and supplementary files (Rummagene). Names were converted to human gene symbols, whatever the organism studied; row order is not kept.

Column: v319.xml-Table_1-Gene_name
Genes (7): ATP1B3, CPM, PCBP3, PDE8B, SLC19A1, SLC6A12, TRPC4
